Source: Rummagene, which extracts columns of genes from supplementary tables. Genes are given as human symbols even where the study used another organism, and not in the table's order.

Genes (12): APCDD1, DACH2, FLRT2, IL1RAPL2, MMP9, NEDD9, NTPCR, PRKG1, RFC5, SORCS1, TRIM36, TTC13
Column: v1.xml-Table_3-Nearest_gene

Paper: PMC3137242
